Paper: PMC10853235
Gene lists read by software from the paper's tables and supplementary files (Rummagene). Names were converted to human gene symbols, whatever the organism studied; row order is not kept.

Column: 41431_2023_Article_1478.nxml-Table_2-Gene; 41431_2023_1478_MOESM10_ESM.xlsx-Supplementary_Table_9-Supplementary_Table_9_Phenotypic_and_clinical_diagnoses_of_the_patients_included_in_this_study
Genes (9): COL11A1, BRCA2, COL6A2, TTN, NKX2-1, AVPR2, APC, USH2A, CC2D2A
